Paper: PMC9643007
Gene lists read by software from the paper's tables and supplementary files (Rummagene). Names were converted to human gene symbols, whatever the organism studied; row order is not kept.

Column: elife-81114-supp4.xlsx-S4-Unnamed_1
Caption: 14 most informative genes that integratively fitted a random forest model (Figure 4A and **Supplementary file 4**)  The forward and reverse primers for qRT-PCR
Genes (15): KIF15, NTM, CCNA2, FABP4, CRIPTO, TNK1, AP1S3, MGP, NSMF, GAPDH, BCHE, SERPING1, CD274, PLPP4, EVI2B

Column: elife-81114-supp13.xlsx-S13-Unnamed_1
Caption: autocrine loops (Isella et al., 2017), as a proxy of growth factor-dependent oncogenic signaling (**Supplementary file 13**)  Sample set enrichment analysis of ligand/receptor pairs expression in GINS subtypes.NES and FDR are reported. NE, not enriched
Genes (25): FGFR2, EPHB6, EPHA8, TNFRSF9, IFNAR1, EPHA1, FLT1, IL13RA2, BMPR1A, EPHB2, IL1R1, IFNGR1, BMPR1B, TNFRSF10A, EPHA2, NOTCH2, FGFR1, EPHB4, CXCR3, EGFR, IGF2R, EPHA5, ACKR2, TGFBR1, BMPR2

Column: elife-81114-supp1.xlsx-S1-Unnamed_1
Caption: et al., 2002 to determine 289 subtype-discriminant genes with the lowest misclassification error (1.8%) (**Supplementary file 1**)  The PAM-centroid distance classifier included 289 subtype-discriminant genes
Genes (287): CYP1B1, GZMK, FIBCD1, GZMA, SRSF2, SNRPB2, CXCL5, ECRG4, PRB2, EFNA3, CTTNBP2, CAPS, ENTPD2, TRIM28, DPT, LY96, PLAAT4, CRIPTO, EVI2B, GARIN4, BCHE, GLP1R, TWIST1, STON1, ADGRG6, IL22RA1, NOX4, DPYSL3, ASB12, LOX, GPR15LG, KIF26B, CCDC80, AZGP1, SERPING1, CLDN8, CCL2, NSMF, ISM1, CKMT2, LRRC10B, PLPP4, TNFSF13B, GCG, HR, TNFAIP6, AIM2, KCNMA1, RBL1, HSD11B2, WNT10B, LSM2, CHRDL2, CCT2, CD274, MMRN1, NEXN, PRSS33, SEMA4G, SYT7, ZNF521, HNRNPU, CCN4, ASPN, TRIM29, PLA2G4D, MRC1, SPOCK1, PRSS8, FCGR3A, CLMP, CLC, HCAR2, WNT11, MAB21L2, COL9A2, KLRC2, DCLK1, MKI67, BEX4, IHH, MS4A14, ABI3BP, CXCL9, KIF15, RSPO3, SYNC, SYT15, SPP1, NTM, MLXIPL, JCAD, FNDC1, ACKR4, CABP4, ASB5, MAMDC2, CCL3L1, ADAM12, MAP7D2, LY6G6F-LY6G6D, CCNA2, IMP4, CRTAM, TYMS, CHRDL1, HMCN1, PCNA, NAALADL2, AP1S3, FREM2, PAH, SFRP1, MUC5AC, SLC29A2, PLN, IDO1, MYL9, TLR8, MSLN, MYL10, PLA2G4A, PHB1, ALOX12, GJB4, COL10A1, ZIC2, HNRNPA1, TPPP3, MNDA, EVPL, ZFPM2, TLR1, TMEM45A, SYNM, KLRC1, NOTUM, C16orf54, DKK2, FDCSP, GBP4, KCNS1, CPNE7, C3orf80, SLIT2, EFEMP1, HOXC6, LY6G6F, MCM2, UGT2A3, MYOT, BBLN, DHCR24, IGSF6, CCL8, EPYC, SFRP4, CCL18, RABEPK, BCL2A1, COL14A1, CRISPLD1, MAPK12, SLC39A4, KRT23, CALB1, GNG4, C19orf84, GNLY, TNK1, CCL3, FOXD1, LGR6, CALHM6, SAMD9L, PRRX1, AOC1, GRIN2D, FBL, COLEC12, MGP, PRAP1, PGK1, RAD23B, RAB27B, EVI2A, VGLL3, ABLIM2, PRB1, AGTR1, CLEC5A, SUPV3L1, PLP1, OGN, PCBP1, REG3A, GOLGA6L6, TCEAL7, TPD52L3, HNRNPD, AK8, SPC25, TMEM255A, IFI44, NOP56, PTGIS, AKR1C4, SAMSN1, MRPL9, RARA, SFRP2, SDR16C5, MEOX2, IGF2BP3, CNN1, LY6G6D, C1orf162, CYP4F12, RUBCNL, CFHR1, PRKD1, LMOD1, F13A1, PLA2G6, HOPX, FAP, TNFSF9, FCGR3B, SRPX, TMEM52, ELAVL2, COMP, COL9A3, AQP8, HTR2B, FARSA, SYNPO2, ACE2, COL8A1, CLIP4, TMEM100, GPR153, NCF2, C11orf16, SCN7A, THBS2, CNTN3, BAG2, DNAJC6, TFEC, MATN3, TNS1, CCL3L3, ADH1B, DPYD, NAP1L3, GBP5, RNF157, RPL34, PPRC1, EPOR, SERINC2, RAB3IL1, SEMG1, COL11A1, MYRIP, EREG, RANBP1, GOLGA6L1, MFAP5, TFAP2A, PPP1R1B, HCAR3, GOLGA6L22, MACROD1, IPO4, GOT2, C7, VIPR1, FABP4, MYBBP1A, SLCO1B3, ASCL2, KLC3, BTNL8, MS4A12, DPEP1

Column: elife-81114-supp8.xlsx-S8-Supplementary_File_8_Gene_cluster_3_and_10_were_identified_by_Mfuzz_analysis
Caption: and 10 displayed the stable expression pattern from GINS2 to GINS5 (Figure 5C and **Supplementary file 8**)  Gene cluster 3 and 10 were identified by Mfuzz analysis
Genes (1410): UBR5, NDUFB7, LTN1, ELL3, TLR3, SPAG16, PPA2, PURB, MLLT11, GALNT7, TTPAL, LRRC2, MPHOSPH8, RGS18, DHRS4, CXXC5, NDUFA6, MTARC2, COG6, ZNF573, UQCRC1, SDHD, SCHIP1, RPA4, SAR1B, ADAMTS12, NRK, IRF2, TMEM171, STS, GAS2L1, HERC6, EAPP, MAP3K20, GALNT5, PLIN2, UQCRFS1, COL6A3, ATP6V1B2, KLRC1, HSD17B2, ALDOC, PTGR3, PGGT1B, PLGRKT, CLSTN2, AGR3, IFFO2, METTL17, BPNT1, GPR82, YTHDF1, SLC25A36, CASP4, CCDC68, CT83, BHLHE40, ADGRF5, IDO1, CAVIN3, NEDD4, RESF1, TIMP2, VAPB, ZFTA, TNFRSF19, GLIS2, EPHX2, CDC42SE2, KANK4, SH3PXD2B, TFEC, C1QTNF3, GASK1B, STAG2, PLSCR1, NDUFS3, CYSTM1, HENMT1, SLAIN1, TGFBI, GMDS, POFUT1, PLOD2, BMPR2, E2F2, RASAL2, DNM3, PCDHA12, GOLGA8B, THBS1, IFIH1, SERINC3, ZNF550, SKIC3, FCAMR, PRKCI, IGF2, GOLGA6L9, SLC35D3, LFNG, PRPF6, APCDD1, MST1R, LAMP3, MXRA5, C3orf80, TM4SF1, GBP5, NUFIP2, ALDH3A2, FNDC3B, UNKL, CEL, ROMO1, DDX60, MTUS1, AHNAK2, TGFBR1, RCOR3, TMEM178A, CTHRC1, LAMA5, TMEM106C, BCL2L1, VNN1, PDGFRB, CLEC11A, RTL8A, HUNK, LOXL1, KATNAL1, KRT40, ROBO1, IFT52, KMT2D, GSKIP, PCDHA11, HTRA1, RLIM, RAB31, KBTBD11, LRRC17, SRD5A3, PIGU, ELK3, SLC6A1, AKR7A2, CRELD2, OSBPL8, SLC39A4, AGR2, CD248, XAF1, VGLL3, ROCK2, NAP1L3, LY6G6F-LY6G6D, ZNF117, MAGED4, NFAT5, AKR1B10, ITGAV, TMEM144, RAB22A, ACBD5, NKD2, MAP4K4, HES1, TAP2, HIGD1A, SLC2A10, CXCL16, SLC2A5, ABI2, CDKL1, SLC39A8, GPAT3, TARBP1, DNAJC22, ZMYND12, PSMB9, NPR3, CAPS2, MRPL41, TDO2, INS-IGF2, C18orf32, ISLR, ECHS1, MEX3A, TMSB15A, HSPH1, CEP15, PRRX1, RNF19B, BCL2A1, KYNU, CPT2, VANGL2, CCN4, MRPS25, NDUFC1, COL8A1, PLXNB1, CHD7, CMPK2, ZFHX3, GTF2B, COMMD6, FAT3, CDK19, PXMP2, PKD2, RNF144A, FBXO25, INSC, GIMAP2, MANBAL, BAK1, BST2, LY6G6D, IKZF2, FKBP14, SOX4, PPL, SRGAP2B, ZNF512B, NUDT2, GRM8, LGALS1, STMN3, TPD52L2, DHRS4L2, TMEM255B, FAP, HOXA3, SELENOT, C8orf33, DPP4, SMIM10L2B, TCEAL7, ARFGEF1, THBS2, IER5L, SUSD5, ZFPM2, FHOD3, CTBS, TMEM170B, IL7, RBM41, ARGLU1, GPR157, FGGY, DISP1, NIPAL1, DLST, PSMB10, GRAMD1A, FOXA2, PHF20, PDPN, HGS, LAG3, FGF18, TSPYL4, IRF8, SYT13, CYBB, MBP, PLA2G2A, FKBP10, NDUFS7, GALNT12, IGDCC4, RB1CC1, COL9A3, SPARC, GDA, ZNF275, KCNK1, PWWP3B, ZNF853, PAM, PCDHA1, FBXO8, MAP7D2, HMCN1, AMOTL2, SEC63, GSR, VASN, CAMSAP2, SOCS5, BICC1, CCL8, UGDH, PIK3AP1, PLLP, FOXC2, KCNE4, EIF6, JUP, GP2, APOBEC3G, PTCH1, ICOS, AKR1A1, KHDC4, CYS1, IGSF6, RAB26, MBOAT1, SIK1, CCL4, CHSY3, DHX36, PCDHA5, RHBDL2, GTF2IRD1, IL12RB1, RASSF10, DYNC1I2, CD55, CXCL9, LARP6, CHST3, AKAP12, ZDHHC2, FABP6, STYXL2, ASRGL1, ELOVL5, STIM2, CHPF, MAPRE1, PI3, SLC1A1, STX16, COL4A1, FBN1, GXYLT2, PSMB8, PCDHA6, MCEE, CNDP2, CRISPLD1, OGFRL1, AURKAIP1, SKIL, UBE2QL1, GPX7, CD86, PCGF5, PRXL2A, GZMA, SRPX2, DHRS12, HGD, SPON2, ACSM3, SLC37A1, ABCC10, MYEF2, XYLT1, ATP5IF1, KLF7, GCNT3, ALAS1, TSPAN2, RGS16, UCKL1, FGFRL1, SCFD1, SLC2A12, PKP1, ADGRL4, NKD1, ARL11, RICTOR, RBM39, PLAG1, PDZK1IP1, ERV3-1-ZNF117, ZNF514, P2RY1, CBLB, COL12A1, TSC22D2, RHOBTB1, SLC25A4, LATS2, LRP5, ADGRL2, STRA6, PLA2G7, VWA8, GPN2, ANKMY2, STON1, CRADD, COL6A1, HOXD1, RNF180, EDNRA, GOLM1, ASS1, COL5A1, STX18, GSDMD, IFI44L, ZNF610, TMSB15B, CD274, HADH, PCGF2, EIF4E3, LYSMD3, AAR2, ACP3, RNF43, ZC3H13, CCN1, OTC, ELP3, PDP1, NDUFA7, CNIH3, PCDHA4, KIAA1217, TNC, ANKRD27, NCOR2, ELP5, LONRF3, SIDT1, INSM1, FAT4, NDUFA9, HYCC1, SFRP4, CA2, CATSPERB, RAE1, PTPN22, TYMP, MX1, PPP1R9B, HYAL1, PPP1R3B, SALL4, ATL1, LSAMP, CPS1, NEK3, CBX5, ATP5F1D, SLC17A5, TCEAL4, ADAMTS5, CEP68, OLFM4, GSPT2, SHROOM2, UQCR10, FNDC1, ETHE1, ZNF462, APOL1, CADPS2, SPOCK1, CD69, GSTZ1, OSTF1, LOXL2, RBP1, GJC1, DTX3L, IQGAP2, ITGA11, ANKS4B, CNNM4, ACVR2B, DDX60L, SDR16C5, THBD, PNISR, GCH1, ANKRD6, ZSWIM7, STAT1, C12orf57, RPL36AL, CSGALNACT1, REG4, PDGFC, AKR7A3, SLC14A1, NQO2, HAUS4, SPIN1, ISM1, VPS4B, PROX1, TSC22D1, IGF1R, PRF1, IL27RA, ZNF729, TM4SF4, SLC25A11, PAN3, TIGIT, TTC14, GRINA, VCAN, TRABD2A, ZBTB10, MMP14, SRGAP2C, ZC3H12D, PHACTR2, RGS4, GATAD1, UBD, C4orf33, FUT2, MATN3, CLDN7, TWIST1, FERMT2, ZNF605, COPS4, ZNF529, PSME1, CORO2A, IMPA1, CCDC14, BMP1, THEMIS, MYL5, IRF1, GNAS, KITLG, PCDHAC1, ISG20, ANTXR1, PCDHB5, TXN2, TSLIG1, ATP9B, SH2D1A, TRAF5, FBXL2, SIAE, FSTL1, GLI2, FFAR4, LAIR2, SLC16A4, ZNF12, ATP6V1C2, CHAC1, GABRP, ALDH6A1, KLHL3, BLNK, FLRT3, CEBPB, TAP1, DPY19L3, DDB2, RFX5, NUDT16, SERPINH1, LAMC1, PPP1R3D, SUPT20H, PJA1, THY1, NES, PPP1R14C, SKI, RPRD1B, CRABP2, GPC1, TPMT, ADAM19, CA8, DKK3, ELF1, ELF5, HOMER3, GABBR1, FN1, MBNL2, RASGRP1, ATP5F1A, PCMTD2, TUBAL3, GK, GFER, MRPL54, INPP1, TFF2, NXN, MMP2, CYP2C18, FAM3B, ARMCX5-GPRASP2, TRIO, MPP7, EDN1, SPIN3, ACADM, AGFG2, AFAP1, UBXN10, TUFT1, TRAF3IP2, C1QTNF5, JCAD, ZNF423, COL1A1, PXDN, CHRM3, CHP1, HECTD2, PRIMPOL, ALDH1L1, ANKH, LUM, IFIT3, ALPK3, BGN, CRIPTO, IL15RA, HEY2, GPR143, ZMYM2, CTSC, DAPP1, IYD, RASIP1, EYA1, MUC1, TNFRSF11A, SPATA13, FBLN2, PTPN14, MICAL2, SCARB1, PRDX5, C6orf15, MCTP2, NUDT4, PPARGC1B, GALNT15, NT5C3B, ADGRF1, PI15, SUCNR1, NAT1, TPST1, FAM162A, GULP1, HOOK3, SEC11C, KLHL42, NRXN3, ENOX1, ECI1, AUTS2, QPCT, SGIP1, DPEP1, BMP4, CCNG1, PCDHA13, DSC3, TYW2, DSTYK, CBR1, ACAT1, LNX2, LY6G6F, FOXQ1, RUNX1, SATB2, ZNF662, ITGA1, MRPL34, PABIR2, JAK2, SMIM12, ILDR2, SPTLC3, WASF3, SIRPG, L1CAM, ACKR4, MXD1, TCFL5, ETFB, GARRE1, VPS36, PGM2L1, PSMB6, ZNF503, PLPP5, IGF2R, DMXL2, TRIL, SH3RF1, NEXN, SESN1, SMAD5, MAP9, S100A8, GGH, LRG1, LRCH2, TMEM256, SLC2A3, ANKRD50, GBP3, TRAPPC4, WARS1, AMIGO2, TENM4, SERPINI1, RPN2, ST8SIA4, STYK1, NOTUM, AHCYL2, CEP112, CHD6, PIP5K1B, TMEM9, TRIM69, DERL2, WFS1, POGK, SPRY4, PAPPA, GHR, GATA6, PCM1, NCOA6, ISG15, TSPAN13, CPXM1, CDKN2C, CD276, FAM168B, MED13, MPDU1, SLC6A14, ROBO2, FGF19, FIBIN, TAOK1, GALE, SYNE4, INHBB, MARVELD3, CLDN22, COL5A2, CCDC9B, BIRC3, SLC2A13, VEGFC, RNF125, COL24A1, TRIM21, EML1, BMPR1B, ELAPOR1, PCDHA9, STARD13, TEAD2, PFN2, SYNJ2, SAMD9L, POSTN, YAP1, SHISA2, C5orf46, SLC35A1, TMTC4, BCL10, LCK, BCL11A, FOXO3, PARP14, KLHL5, WWC2, SERPINE1, NPTX2, TSPAN6, CCR6, CSPG4, ZNF813, KLF10, PLAGL1, MICB, LIPH, FBXO6, CD96, PABPC1L, S100A4, PRKAA2, CDH1, ENPP5, CALD1, IER3, GNG4, EFNA4, PCOLCE2, ETFDH, PSME2, RPS6KA1, PDK3, GJA1, FOXA1, ACVR1, IFRD1, ITGB5, TNFSF11, PTK7, GBP4, LRRC15, ADPRS, NDUFV2, PLS1, CALM3, VCL, TXNDC9, TRO, TOGARAM1, MSANTD2, SANBR, PLAGL2, UBE2L6, TEAD1, FCGR3A, ANXA13, MCUB, CNOT12, GBP1, RTP4, LEPROTL1, TMEM185A, NKG7, KHDRBS3, CALHM6, GTF3A, GSE1, PCDH19, COL3A1, KIF26B, KRT23, LEF1, IFIT5, MAML2, IGFBP2, ANG, PCDHB10, SAMD3, TCEAL9, GZMB, TMEM125, SGCD, CALCRL, SLC41A2, RCN3, MICU3, EPYC, RASSF8, DIO2, TFF1, GOLGA6L4, GPR155, PCSK5, SLC2A8, TCN1, NDUFV3, ASAP1, AUH, NOTCH1, FITM2, MYH10, BHLHA15, CD24, GPR65, ZNF552, WIF1, ZFC3H1, LPL, MOV10, KDELR3, OXR1, CERCAM, PCDH17, SLC66A2, TUSC3, ANKRD12, SMOC2, FKBP9, EPSTI1, TP53RK, ZCCHC14, BATF2, ZG16B, BPTF, FCGR3B, GNL3L, PARP4, BMP7, SYT1, ADGRG1, SLC6A6, CLEC4A, OAS2, AK4, ZNF34, CHCHD10, DNMT3A, PFDN4, ST6GAL2, SLC5A6, RTN2, CASP7, LYSMD2, SPTLC2, SHROOM4, SELE, OGT, PRKAR2B, ATRX, BICD2, STK17A, MUCL1, HOXA10, HOPX, IGF2BP2, HSPA12A, PRAC1, IRF2BP2, CD247, BCL2L14, NANS, DPP10, MMAA, OASL, GPR176, CAP2, DPM1, CDH2, CAB39L, JAG2, MAFG, LAP3, RILPL1, SLC2A14, MUC5AC, SGPP2, PLCB1, HSBP1L1, SHROOM3, WTIP, CXCL13, FAS, MAGEA3, ARMCX3, TWIST2, ITGAE, PARP9, SP140L, ARAP2, COL11A1, ADGRE2, MAGED4B, CHST14, ADAM12, RUNX2, MCU, ITGB1, KYAT3, ZKSCAN1, WT1, SBNO1, GLRB, FAM221A, CRYBG1, RAB27B, CTTNBP2, ASPN, DMBT1, NREP, LYSET, LGMN, FREM1, KLHL29, APOL6, MNDA, NOX4, TNFSF4, SDHB, NINL, PCDHA2, GNLY, CALU, FCGR2B, PRSS21, RNF170, FKBP11, ROR2, MN1, ZNF532, SERPINB6, AEBP1, CIB1, EMP1, KL, NSMCE1, APOL3, NELFCD, PLA2G3, TMEM45B, RFLNB, TNFRSF9, TMEM181, AFDN, TNFAIP8, RNF217, FAM149A, COL15A1, MTURN, NLRC5, SERPINB8, CTNNBL1, TLR1, GREM1, TULP4, IL1R2, SMARCA1, TBC1D16, WDR35, YWHAB, RER1, DBN1, GMPR, WNK4, SHANK2, SDC2, CBX4, ADGRG7, REG1A, THSD1, ERAP1, MRPS18C, PARP3, TTC7B, PGCKA1, NUAK1, PRKD1, EIF2AK1, RTF2, NAALADL2, UBE2E2, PRSS12, CKLF-CMTM1, EGLN3, APOL4, FARP1, PTGER2, DNTTIP1, CCDC25, HEY1, RAP2A, SERPINB9, NPHP3, LCN2, MEOX2, AP5M1, PCDH7, MMP12, CPA6, P3H1, MOSPD1, FAM13C, IFNG, PIGR, DUSP4, MSLN, SS18L1, TMEM54, HOXD11, KLRC2, NAV3, APMAP, SAMD9, CASP1, CASC3, ADH6, DOCK5, IFI27, FKBP7, NCOA7, BCO1, INHBA, GPM6B, SPIN2A, LPCAT2, SLCO3A1, VIL1, RALGAPB, VEGFA, ACKR3, FFAR2, NKX3-2, SCARF2, UBE2H, EFNA3, ASCL2, C4BPB, TGFB2, CBR3, FOLR1, FZD10, TRIM15, NAA38, GSDMB, REG1B, BNIP3, SH2D4A, TRIM14, PLXNA1, RHOF, CD28, TGIF2, CRTAM, COL5A3, VLDLR, MBD2, SMIM17, NAXD, XPNPEP1, KCNJ3, SPATA18, BDH1, KRABD4, MLPH, PCDHA7, DOCK8, SYNDIG1, CPNE1, ANKRD10, DZIP1, PIP4P2, IL18, MINDY2, SCUBE3, PLA2G12B, LBH, PIK3CA, TNIP3, XPO5, FADS1, NEDD4L, DACT1, PTPRB, TLR8, TAF4, ENAH, ITPRIP, EFNB2, MUC5B, CDH11, GOLGA8A, NECTIN3, ERVMER34-1, ABL2, LEFTY1, FH, PBX3, CTSE, ETV7, ISL1, C1orf210, RSAD2, SOX11, SLC28A2, MAGEA2B, TULP3, SQOR, WNT11, TBCEL, ZCCHC2, ATPAF2, CADPS, NMI, COL9A1, MYRIP, HK2, GFPT2, VMP1, MRAP2, TOX2, ARFGEF2, GRP, PTRHD1, IFIT2, CUL4B, RAB11FIP2, IMPA2, KLRC3, EREG, COL1A2, CLIC4, RIN2, PARP12, FREM2, TMEM158, LAPTM4B, PRRG4, SGPP1, IL15, KIRREL1, AKAP11, FAM168A, HOXD10, CRIP1, CASP3, ARID3A, CRACD, SCRN1, PCDHAC2, SMIM10L2A, KCNH8, MYRF, EMC6, MARCHF3, RDX, ABHD3, TIMP3, PLPPR4, BCL2L15, MLF1, MAGEA12, PRKAB2, PDZD2, GAS1, LYZ, LGR4, PNMA8A, CLMP, NDUFS4, TRIM36, PGAP4, AK1, AMACR, TPK1, C6orf132, UPF3A, PKIA, CEACAM6, CLDN18, EGF, HSH2D, SDHA, CKLF, SLC9A2, CELSR3, SLC22A17, TTC3, ZNF260, LDB2, EMILIN1, ARB2A, TACSTD2, SUGCT, TDRD7, AS3MT, IGIP, LACTB, NUBP1, NOS2, ZNF83, KDR, LNX1, PCCA, PLS3, MAGEA2, MAB21L4, EPDR1, ATP10D, AXIN2, PTK2, PPCS, KCTD1, EGR3, PLPP4, KLHDC7B, DACH1, LAMA4, ZC3H12C, GPC6, MESP1, ELMO2, MME, MGST2, ME2, CDKN1C, SLC25A27, CC2D2A, SULF1, GOT1, PMEPA1, IFI44, TPM4, MAGEA6, RMC1, CALB2, KLRD1, ARL4C, MMP11, DENND2D, NTM, PCDHA8, HPSE, LUC7L3, RAP1GAP, MPDZ, CASP5, OBSL1, GLIS3, PCDHB16, ACTN4, MFRP, CDC16, SNAI2, MYO10, KIDINS220, RASSF6, DNAJC15, XK, PLAAT4, LYN, SMIM29, FRMD6, SLC7A6, MFSD2A, AIM2, LMCD1, RAI14, NUCB2, HDGFL3, TIE1, PLEKHA5, PROSER2, NOTCH3, USPL1, B3GALT5, SS18, GPRASP2, CXCL10, ZDHHC9, TPPP, DGKH, TMEM45A, FCGR2A, PCOLCE, TNNC1, STAU1, SPMIP6, OXNAD1, USP48, CYB5A, TST, TSPO, PCDHB4, ANXA10, IL17RD, SYT7, CKMT2, NCF2, SYTL1, ZNF736, EPB41L1, RBM47, SAMSN1, PABPC4L, TRPC1, RAB23, SYNC, PCDHA10, ENOSF1, ZNF521, DNM1, ASXL1, MFAP2, PHACTR3, SOCS1, LAMB1, MUC17, NEBL

Column: elife-81114-supp9.xlsx-S9-Supplementary_File_9_The_expression_differences_of_145_immunomodulators_among_six_subtypes
Caption: with high expression pattern of immunomodulators were predominantly assigned to GINS5 (Figure 6A and **Supplementary file 9**)  The expression differences of 145 immunomodulators among six subtypes
Genes (145): CCR4, XCL1, CCL8, HLA-DMB, CD40LG, CXCL17, CXCL1, CCL15, CXCR1, CCL17, TNFSF13, CCR10, TNFRSF18, CCL5, TNFSF15, CCL4, CX3CR1, TGFB1, CCL16, CXCL6, HLA-G, TNFSF13B, TNFSF14, CD40, CCL18, CCR7, CD276, BTLA, TNFSF9, CXCL3, CCR9, HLA-DRA, TNFRSF9, TNFSF18, CCL19, PDCD1, CCL11, HLA-B, NT5E, CCL20, TIGIT, ENTPD1, CX3CL1, CXCR6, IL2RA, CXCR3, CCR3, TAP1, HLA-DOB, KIR2DL1, CCR2, CXCL11, HLA-DOA, CXCR4, CCL3, CXCL16, CXCL14, HLA-DMA, CCL24, TNFRSF25, TNFRSF8, TNFRSF4, CXCR2, XCR1, IL6, HLA-F, HLA-DQA1, PVR, HLA-DRB1, CCL28, CCL23, KLRC1, CXCL10, IDO1, CD28, CD274, CXCL13, HLA-A, TNFRSF13B, CXCR5, CCR6, TNFRSF14, CCR1, TMIGD2, CCR5, CCL25, CCL13, IL10RB, HLA-DPB1, IL6R, VTCN1, CD48, CTLA4, HLA-E, ADORA2A, LTA, CCL2, ICOS, CXCL5, CCL26, RAET1E, TNFRSF17, PDCD1LG2, CD70, HAVCR2, HLA-DQA2, B2M, TAPBP, IL10, TAP2, XCL2, HHLA2, LAG3, MICB, CXCL9, CD27, KLRK1, CCR8, CD244, CCL22, CD80, CD160, TGFBR1, ULBP1, CCL1, CD86, CXCL2, TNFRSF13C, CCL14, CCL27, CXCL8, HLA-DPA1, LGALS9, HLA-DQB1, KIR2DL3, BTNL2, CD96, CXCL12, HLA-C, CCL7, KDR, CSF1R, ICOSLG, CCL21, TNFSF4
